Paper: PMC7596444
Source: Rummagene, which extracts columns of genes from supplementary tables. Genes are given as human symbols even where the study used another organism, and not in the table's order.

Column: WJSC-12-1080.nxml--Marker
Caption: A detailed analysis of the USC phenotype is described in Table **1**  Summary of human urine-derived stem cell phenotypeEmbryonic stem cell markersc-MycSSEA4[++++]TRA-1-60[+]TRA-1-81Hematopoietic stem cell markersCD11bCD14CD19CD34CD45CD117Mesenchymal stem cell markersCD24CD44CD73CD90[++][+++]CD105CD133Collagen ISRTO-1VIMEndothelial/adhesion markersCD29CD31CD166Immunogen markersCMH-ICMH-IIKidney markersAQP1AQP2CD13CD54CD224Pax8NPHS1NR3C2SLC12A1UMODPericyte markersCD140bCD146NG2Other markersKRT18
Genes (27): ALCAM, ANPEP, AQP1, AQP2, CD14, CD19, CD24, CD34, CD44, CSPG4, GGT1, ICAM1, ITGB1, KIT, KRT18, MCAM, MYC, NPHS1, NR3C2, NT5E, PECAM1, PROM1, PTPRC, SLC12A1, THY1, UMOD, VIM
